Paper: PMC7473300
Source: Rummagene, which extracts columns of genes from supplementary tables. Genes are given as human symbols even where the study used another organism, and not in the table's order.

Column: Table_6.xlsx-Sheet1-Target
Caption: a candidate approach, predicting on potential target genes of miRNAs by the miRNet database (**Table S6**)  Click here for additional data file
Genes (1636): RWDD1 ENTPD4 TFAP2B C8G MERTK SEMA3B ABCA8 BMAL1 CXCL3 IL7 FGF10 SLC20A1 CYP7B1 ESPL1 CALU ZNF417 SLC4A8 MPL PFKFB4 HASPIN WBP11 RASA3 TACSTD2 ABCA7 FRK PGM2L1 GJB5 NAA20 ZNF644 P2RY2 EYA3 SPRR2G NDP CHRNA7 KRT38 MARCKSL1 RAD18 FZD10 PM20D2 CST3 SLC26A3 SLC6A9 EXTL3 CLIP2 HTR1A PNRC1 TMCC2 IGF2BP3 BPNT1 NTF3 PTPRA APOC1 SMPDL3A CSF1 COX8A SH2B3 SLC12A2 FOXA2 ZNF200 ARSF HHAT GP9 REPS2 CITED2 TMEM94 CDKAL1 AGO1 MRPL49 GPD2 RAMAC AP1S1 FOS RALGAPA2 ITGB2 RAB19 AVP PDE6G INPP5F NDRG1 SMARCD1 DHRS3 TPO RCVRN MANBA SCGB1D1 FIG4 CD1D ETV1 PRIM2 MRPL12 ZNF609 RBCK1 TSPOAP1 CXCL9 KIT HOXB1 CDH11 PLK3 SIX6 CHAT PPP1R10 LRRC17 UBXN2B PDE12 DACH1 CYP2E1 DDR1 SP1 HIPK3 EREG SCN4A FDFT1 DISC1 KLHDC8B CLCN3 EGR3 NAA30 MIDN ZNF526 WNT3 MLXIP IP6K1 BTN3A3 GORASP2 KLF4 SYT1 SGCD PPFIA4 TLNRD1 PLEKHA3 OR1R1 C1orf210 COPG1 SPAG9 RGS16 KLK11 TNC PAH CRHR2 WDR3 CST2 PRKCG DICER1 EEA1 RAPGEF2 CXCR4 BCL2A1 FUT9 KCNK5 SEL1L NLGN4Y SCN3A RNF44 METAP2 GNA14 CCPG1 GFPT1 SNX17 RNASE4 CNGB1 MAF1 HSF1 PPP2R5E CASTOR2 STAT2 C2 CHRM3 SOS2 RHD REST TSLIG1 MBNL2 NSD1 H2BC12 GAGE2C PIK3CA KIAA0930 POLR3D LILRB5 KIF27 OLFM4 CST4 MFGE8 IAPP GIP SLC17A2 CACNG1 ENDOU SOX5 ACSL1 EZH2 ATP1B2 STAT3 PLXNA1 GC PDE8B TMED4 HSD11B1 ABT1 CST6 TSC22D2 NECTIN2 EPHA1 EFNA2 PON3 UGCG PMPCA COL9A2 CCL24 COL4A5 AIDA ROR2 GRIA1 CDC23 TBX19 ZPBP GRM5 PPP1R15B NPY1R LZTS3 PLA2G7 IGF2BP2 SLC34A2 KLF9 CFP PPP1R1A AK4 SKIC8 NDST3 ZNF711 GNS KREMEN1 CHST6 TGFB2 DNMT1 XBP1 GAGE1 EPHB4 UTS2 TMPRSS11D GEM CD46 HCST FFAR1 SAT1 MARF1 LPIN2 ASGR1 ANXA11 HMGA2 ARMC8 TNFRSF10D ZNF37A OSMR MSLN MAPK1 GNA12 BPY2 CYSLTR1 POU6F2 PPARGC1A CBX5 LILRA3 MMP2 CYB561 ATG12 ZNF148 KLRC3 ZNF221 DRD5 DYRK3 SLCO1B1 OPN1LW PEG3 HOXA11 SEMA4B OR3A2 SLC33A1 MKNK2 SPTBN2 GPRIN2 VCF1 BCL7A CD22 SLC10A3 HMOX1 KCNH2 TRIM16 MYO7A ATP8A1 LILRB4 LDHA SLC7A9 PDLIM5 PGLYRP1 NPR3 CAMLG MAP3K8 ABCC8 ZNF135 RDH5 OPRL1 ASTN1 GPS1 CSNK2A1 CCR4 NUP58 NPAS2 DCAF7 LFNG PRAF2 UBE4B NRAS SDR42E1 RARB LMTK1 ITPR2 DNAJC16 SCNN1D TK2 THBS3 IL5 BHLHE40 LAMB1 ZNF264 CDH3 GTF3C1 SRL COPS3 IRF2 SATB1 MDM4 SHH PCGF3 EBF1 HSPA4 BMP1 MAGEB1 DNAJC3 CEL MYO18A MT-CO2 KRT4 RAB11FIP4 IFNA21 SCN9A NR1D1 OPA3 SAFB ACVR1B SMARCC1 SREBF2 PLCG2 ZNF460 SERPINB5 DUSP6 FBN2 HOXB3 MYBPH MBNL1 MYO9B MAGEA3 ZNF738 IL18BP ZBTB37 LSAMP KRT32 PRRC2A DMXL1 USP47 RNASEL PKD2L1 CRYGC TRAPPC10 STRN TNNT2 CORO2B ZER1 GLO1 DYNC1I1 ACVR1 EDN1 DVL3 IL6 KCNA4 SYNGR3 TIAM1 C1QA ZEB1 SOCS1 FPR1 KLK3 INPPL1 FABP1 CYP21A2 ZNF581 IKZF3 THBD HSPA5 MEOX2 NCF4 COLEC12 SLC16A9 DNASE1L3 SSPN CCNF EFNA5 SPTB ANXA1 ACTB LIFR SLC16A6 RPL23 ST14 RPL18A CSN3 TBX5 DCTN5 GCNT2 CFHR2 IFITM1 PEG10 OVGP1 LTBP4 CD5L SMAD3 BTN3A1 BMP2 ABAT CDH5 HERPUD1 AHR IL17A CRYGS ITGA2 TSC22D3 DYRK1A HLA-DMA TBXAS1 PXN C19orf53 TAF5L GREB1 UST NRP2 FGF4 MTOR STK4 FOXI1 FIGN RPS13 SVIL GOLGA4 SYN1 ZNF584 GSN DHCR7 GRIN2D GATAD2B IFI16 FHL1 INSIG1 MDFI ANKRD46 MUC5AC ZNF8 PSMG2 RHOV CYTH3 GOLGB1 RPS6KA2 CD300C EN2 KCNJ9 CEACAM3 SULT1C2 PLEKHO1 ATXN7L3B PGM5 ZNF175 CYTH1 UGDH PGRMC1 RB1 ADAM8 ZNF614 HSPG2 PCYT2 RAB3D ATP2A2 PDE4D METTL25 TACR3 MCF2L2 B4GALT6 ABCA3 CUL7 LSP1 HTR1D POTEG CA5B SLC6A12 TRDN LIM2 CD38 IL6R BAAT CTDP1 ITGA1 SLC17A1 ICAM1 ADAM21 GABPB1 LIF RPE65 SERPING1 CD69 LIN7A SLC12A3 HGFAC COPA CCL25 NOTCH2 NGFR CELSR3 TBX15 REN TLL1 ALDOA NAB2 G6PD KERA LBP TSPAN5 TNFSF9 BCL2L2 TLE4 RBFOX2 PPL MPPED2 FPGT HMGA1 PDK4 LTK MEGF9 GBX2 GSK3A VAMP5 SRCAP CTSF MLLT10 MN1 EWSR1 SERPINA1 POLL FLT3 ATXN2 MUC1 CEP135 RXRB SNTB1 SLC5A3 EIF3C CDA FABP6 MTA2 CDKN1A IGDCC4 CBX4 CYP7A1 LEPR VEGFA ASIP GPR37L1 SEC24C POFUT3 POU6F1 CTSW SYT5 PDE6H GRM3 CPA4 KLRC4 TLR4 C9orf40 IL4 DNMT3B ZNF518A DUSP1 TFE3 TIMP3 FGF16 FAM43A AKAP12 CD79A PTGDS AQP6 PIM1 VLDLR C8A POTEM UGT2B4 C1RL ACTL7A FOXO4 KLRC1 EGFR ZBTB5 SEC24D NEUROG1 GATM PYGM INHBB ZNF35 NPC1 ADAM2 GDF10 RORA MT-ND4L RNF7 PHACTR4 PLAT PTAFR PTPRH MT-ATP6 MBTPS1 PTH CDV3 GPR22 ENTPD3 UBE2H LRP5 PRPF8 MSMO1 ZKSCAN8 IPO7 TNNC1 PDZD8 RPL12 LTC4S MAMLD1 KDM5B CLIC2 FNDC3A MIEF1 TNFAIP2 COX6B1 AMD1 PNLIPRP2 USH1C JUND COL8A2 HSPB3 DIO1 EPOR FKBP10 CCL26 CYP19A1 GABBR1 ZNF774 CD27 SF3B4 PHYHIP ITGB6 ISG20 NEFM CD14 ESR2 DLG2 COLQ MAP2K7 CYP26A1 LTBP2 PMEL ATXN7L3 SLC5A6 AHCYL2 DYRK1B PCDHGA8 CHTOP THBS1 MT-ND4 TBL1X OPN1MW RUNX2 ACE CCNT2 SIRT1 APBB1 DNAJA1 OPN1SW DNAH9 BCCIP MICB CALM3 SORBS2 PDGFB CLEC11A GALNT5 SH2D3A STX3 LRIG3 NOA1 LDLRAD4 CFI FBLN5 FOXO3 DTX3L FZD1 AGRP DNAL1 DNAJC28 CCNA1 COL15A1 C1orf21 COL10A1 PIK3C2A NPTX1 IPO9 IDUA NKG7 ALDH2 NPAS1 LGALS9 CAPN11 CD101 GCNT3 HSPA1B NIPSNAP1 CDX2 PTGS2 CRX ST8SIA4 SERPINB1 SALL3 HTN3 AREG MFSD8 DOP1B C5AR1 FGF17 GJB6 SOX9 ATP6V1G1 NPY THEMIS2 UNC5C MXD4 NHLRC2 R3HDM2 CD160 SLC1A1 SUOX L1CAM ZNF76 NOS3 IGF1R IKBKB ARRB1 CACNG8 FBP2 FBXW2 TRANK1 IVL CCNG2 CHRM2 MAOB ST3GAL5 FZD9 TMEM184B H2BC5 PTPRU CNOT3 HYOU1 AMY1B AMHR2 MAGI1 CASQ1 EFHD2 CCL20 PTPN7 NUCB1 ARID3A BSDC1 BCOR AMY1C ACOT8 GCH1 GLG1 NLRP1 FTCD ADH5 POLR2D TLR2 THEM6 CTDSP2 TUT1 PROS1 B3GNT3 TFPI VPS9D1 PTPRT RHBDF2 ATP6V1F CDK17 TPD52L1 USO1 RFX2 DAB2 EDEM1 EIF3A SLC6A6 PRORP SC5D RABL2B STX1A CSTF2T DEPP1 QKI MS4A2 TFF2 PPFIA2 CIITA SAG DOT1L MUC6 NR3C2 SLC6A4 CACNA1B TRIM71 EMP1 NRM CCL19 VNN2 NTRK2 CCR7 PLAGL2 FABP4 SERPINA3 HOXA2 HAPLN1 DAZL SQLE MT-CO1 DLG3 PNLIP CA3 RNF144A FERRY3 LLGL2 COIL SURF4 SFTPD FILIP1L HOXC6 KIAA1143 HIP1R ATG9A GCK CA5A TACR2 PLCD1 CEACAM5 KRT5 SPP1 CLCA4 NUMB RAPGEFL1 CDK18 SAR1A PTK2 HTR7 LILRA1 SFRP1 LRAT UGT2B17 NKX3-2 NKTR RPL3 COL11A1 GAB2 DTX1 ARHGEF1 SH2D3C RTN2 SLC10A7 DIABLO SLPI RASSF8 LIPA ATP7A ITGA3 LDLR MYOD1 TMC6 CREM TOMM40L KLK7 LYN LAMA5 DEPDC5 CRY2 BTN2A1 PLPP3 HIC1 PARP16 LAMTOR1 RRM1 DAGLA COPS8 TCEA3 URB1 PARP1 BEND4 ABHD2 PCF11 CA12 DAP AXIN1 JAKMIP2 CTH PRRG2 ADH7 BRD2 TUBB2A SCN1B TBC1D19 GNG5 GDF5 ONECUT2 SMCR8 PTPRJ PAK4 KLRC2 TERT CXCR1 JAK2 RPH3AL RFWD3 LTBP1 RASA2 NME4 MKRN1 PTK2B YAE1 CCND1 GGA3 HOXD1 AGFG2 EPHA4 VIP IL10 SOD2 SLC11A2 PLD3 DEFA4 CCND2 CHRNB4 PPP2R5A CHI3L2 TBC1D8 ACER2 E2F5 OGDH NUP155 ECE1 TAF5 NUMA1 NKAPD1 CBX6 GLI1 NCOA3 ETNK2 MAFB NOM1 TKTL1 LRRC20 ANKRD17 GPX2 POR SETDB1 PTPRM ECHDC1 RBP1 SNUPN POMC TXLNA DUSP5 DCAF5 NPY4R GPR17 RARG THYN1 GDF9 DLX5 TGOLN2 PPP1R3D RCAN1 LTA4H ULK2 NPHS2 ESRRB CRABP1 PSPN MMP14 MDM2 RAPGEF3 ID1 TM7SF2 ANG SLC12A7 ROCK1 TAF1 RECK SUPT16H PLTP P2RX4 CEP120 PTPRE NR6A1 TEAD2 FMO4 RFX6 LMTK2 ZCCHC3 PLXND1 GLS SNW1 DHX9 CD8A SLC2A4 CLCN2 POU5F1 VEGFD FAM222B CYP3A5 BPTF PLXNC1 PLA2G10 F3 FANCI ABLIM1 PRH2 AVPR1B CACHD1 DMPK ART3 GNGT2 ATXN1 CLIC3 PRG3 RIMOC1 KCNC1 MUC3A KMT2D GPRASP3 CXCR2 KPNA5 RASGRP1 TRIM22 PMAIP1 PDLIM4 ICOSLG MAP2K5 ERO1A TXNIP GABRP SLC38A7 HSP90B1 CACNB3 PPAN-P2RY11 DELE1 NEUROD2 PTGES2 BCL2L1 SMAD6 SNAI1 ACTA1 FXN ARHGEF2 ACVR2B SLC30A2 C1S CRYBA1 SDC3 BACH1 OSBP ASPNAT GLRA2 TMEM165 KCTD21 WNT9A CHD1 LCK FLNB HSD3B2 CRIP2 GRIK4 FZD8 ASCL2 CYTIP TSC1 CXCL8 TNS1 MFNG CRKL CD226 PER1 RAB6A MAP4K3 LRRC41 RBL2 TLR1 P4HA1 LECT2 C19orf47 SMARCAD1 CYP51A1 MT-ND1 PPP1R17 CD37 MPDZ CCR9 RGS13 CCNT1 ADGRB3 TTF1 SLC16A4 PRKG2 BRI3BP ITGB8 TMED5 ARHGAP5 AP3D1 ATP6V0A1 BZW1 PRR5-ARHGAP8 SBDS PIK3C2B PLPPR4 ARL8B AQP5 RFC2 CGA HRH2 JAK3 UBA52 WIF1 TRPC1 MAPK4 NAP1L1 ID4 ASAH1 RPS4Y1 SCD GPAT4 MED24 RAB34 SEMA4C CTNND1 HUWE1 LAIR2 IRF2BP2 HOXD3 PDE5A LRP1 ITGA10 ZNF28 GBP2 RORB GGT5 SEMA4D FBXL20 ALDOC KLF7 RHOBTB1 LYST MXD1 ZNF799 H4C13 NFAT5 HSD17B3 AREL1 MSI2 LYL1 FOXD2 PBX2 HMGCS1 PRSS22 GUCY1A2 CEACAM8 GJB1 ADH6 SNCB CEBPB PTP4A2 KMT2A TUBB4A ZNF611 MT-ND5 COL8A1 ADCY6 CCN4 COLEC10 ANK2 SREBF1 KDM5D SPINK5 CCNB2 OPTN SQSTM1 SP4 CD59 ARSA MAGEA12 INSL5 MBD2 SPRR3 PDE4A PJA2 RARRES2 LY6H RAB10 GZMK TTC3 DLX4 MMP20 SOX4 FGF23 SERPINF1 ARIH1 HSPA1L OAS2 DEFB4A ST6GAL1 ITGB5 NFIL3 LATS1 H6PD EMX2 CTPS1 HGD EFNA1 TRIB1 RASA1 MMP17 CLEC3B MGAT4A H3C3 INTS14 SCRG1 BCHE FGF11 MT-ND2 TBKBP1 RPS24 EDEM3 VCL HCRTR1 BFSP2 NCAM2 CCN6 OAS1 DST PPBP CD33 SDCCAG8 KIAA1328 HRC EVC SULT2A1 ABCA4 APBB2 ADCY7 GJA8 GDF15 LAPTM5 TXLNG PDP2 SNAP91 HLA-DRB5 FOXA3 IFNLR1 GRM4 HMGB3 CYP2F1 ZNF566 TULP3 CNMD IL1A NRP1 SMG7 SOX13 FNDC9 RALGDS SHOC2 CFTR ACACA NAB1 CD36 ATP2B4 KCNK7 MTUS1 PROX1 SOAT2 NR4A2 NOL4 USP38 SUMO1 CDS1 ETV5 PDE2A CCL14 SLC5A1 GFAP MAPKAPK5 ITGB3 LIMD2 S100A5 SLC35E2B ATOH1 ACTN4 CCL15 HSP90AB1 CD96 PPP3R2 IRAK2 YOD1 BARX2 PEX11B MGP ADIPOR2 RORC IL6ST MUC4 ZFAND4 ACR DNA2 DNAJC6 PTPRN2 WASL CDC42BPA PTGES IGF2BP1 UBD GABRA1 AKAP8 RRM2 LOXL1 CBL NHLRC3 RRBP1 SLC19A3 E2F6 ARID3B RBM12B VAT1 PPM1E FGF8 PSAP RAB40C MYC MT-CO3 CEP170B DBH SYP NEFH BIN1 CCNC MEF2C ZNF443 FOLR2 RP1 HSPA1A SELENBP1 NFKBIA LIPG CTSD YWHAZ RDX TF MAT1A GPER1 RAPGEF4 FICD ABHD17C IGFBP2 BRCA1 EIF4A3 PEX6 ITGB4 VPS26C MAPK6 IGFBP4 LSS ACSL3 RNF144B MLN ATE1 SIAH2 CLDN7 SLC67A1 MEF2A RYR2 MYCL DHCR24 SLC25A1 SERPINB10 SLC2A3 ITIH1 CTRB1 KRT19 ADGRE1 PLAUR FMNL3 IDH1 TNFRSF10B RNASE2 CNNM2 ABCC3 LRP6 GRB10 TRAFD1 LRRC32 FADS2 INTS7 GNE C5orf24 SERPINB9 AFDN FGL2 KDM5A FCGRT AKAP13 TNFRSF9 CELF1 DDX6 AMPD3 SOCS7 PAFAH2 SLK ITPR1 HES5 GPR50 NOVA1 KLRB1 SCGB2A2 RRAD WNT7B CPNE6 PRKN PTPN14 COL6A1 TGFBR2 SLC22A2 USF2 HAND1 GRPEL2 COPS6 TNNI1 F10 LCN1 RHOB TMTC3 NTN3 SLC1A4 ZC3H11A PAK3 NR4A1 MTX3 MAGED2 FBLN2 GPR37 KL TRRAP NAALAD2 SH3PXD2A ARID4A RABL2A TRMO RFX3 PC CXCL2 ULK1 CASP3 TREH SCAMP1 VTN EIF2AK3 CABP1 DNALI1 TECTB DDIT3 LOX JARID2 STAT6 CLCN6 MYOT TFAP4 P2RX1 MAN1A1 SNCG COL3A1 PPFIBP1 GATA1 KLF8 PYGB NUCB2 MXI1 PDIA4 AMT BNC1 SYNJ2BP TAAR2 KRTAP19-1 SLC17A3 CPT1B CDX4 RICTOR FADS1 RASL10A CHL1 JUP OR3A1 NR2F6 HMGCR GPR34 GUCA2B RGL2 AMELY MGAT3 APLP1 TGFBR3 DSC2 SPDEF DNAL4 APAF1 NTSR1 COL9A3 SELPLG SIGLEC5 NUDT21 ZNF157 F13B CDKN1C CFB USH2A SKAP2 DDX18 MAP2 PCDHGC3 SLC5A4 WNT10B CDC25A SLC35A4 TESPA1 CRK PBX3 CLDN1 BAZ1B ARL6IP1 BIK ZNF556 SH3D19 SOX1 QDPR ZC3HAV1L NHERF1 HDAC6 TGFBR1 BIRC5 PPARA MARS2 APOH PPP2R2A CLDN12 LEFTY1 CLDN4 KDR TSHR ZNF578 ZEB2 PSMB2 RNFT1 H4C9 SACK1G CD164 BSN GJB2 KALRN AGR2 EMILIN2 OTULINL DUSP7 IRF6 TRIM3 TACC2 HBE1 KCNH1 MATK MYO6 PNPLA6 CRYBA2 MEF2D DNAJB9 KIF1B SMC1A ACOT9 ATP9A CALB2 PXMP4 GRB7 CCNG1 FOXO1 CPE CD9 ATF2 PRSS8 SERPIND1 BCL6 EIF4G2 RAB5B P3H3 CST1 ZNF587 NCKIPSD MYO9A PML MAGEA6 JAG2 VASH1 B4GALT5 GNGT1 PPP1R3C TRIB2 NOTCH3
